Paper: PMC7920606
Source: Rummagene, which extracts columns of genes from supplementary tables. Genes are given as human symbols even where the study used another organism, and not in the table's order.

Column: ott-14-1275.nxml--Id
Caption: including HTN3, CTSG, ADIPOQ, IL1A, CCL26, BTC, IL17F, JAG2, ESRRG, and TNFRSF4 was constructed (**Table 1**)  Gene Signature on the Basis of Prognostic IRGs in OSCCHTN3CTSGADIPOQIL1ACCL26BTCIL17FJAG2ESRRGTNFRSF4
Genes (10): ADIPOQ, CCL26, ESRRG, HTN3, BTC, JAG2, IL1A, IL17F, TNFRSF4, CTSG
